Gene lists read by software from the paper's tables and supplementary files (Rummagene). Names were converted to human gene symbols, whatever the organism studied; row order is not kept.

Genes (196): AGER AGRP ANGPT1 ANXA1 BDNF BMP10 BMP7 C1QA CCL1 CCL13 CCL14 CCL15 CCL16 CCL17 CCL19 CCL2 CCL20 CCL22 CCL23 CCL24 CCL25 CCL28 CCL3 CCL4 CCL5 CCL7 CCL8 CD200 CD200R1 CD274 CD276 CD40 CD70 CD83 CD93 CEACAM5 CHI3L1 CLCF1 CLEC4A CSF1 CSF2RB CSF3 CSF3R CST7 CTF1 CTLA4 CTSS CX3CL1 CXADR CXCL1 CXCL10 CXCL12 CXCL13 CXCL14 CXCL2 CXCL3 CXCL5 CXCL8 CXCL9 EBI3 EGF EPO FAM3D FASLG FGF19 FGF2 FGF21 FGF23 FLT1 FLT3LG FTH1 GDF15 GDF2 GFAP GRN GZMB HGF IFNA2 IFNB1 IFNG IFNL1 IFNW1 IL10 IL10RB IL11 IL12B IL12RB1 IL13 IL13RA2 IL15RA IL16 IL17A IL17B IL17C IL17F IL17RB IL18 IL18BP IL18R1 IL19 IL1B IL1R2 IL1RN IL20 IL22 IL2RA IL2RB IL32 IL33 IL33R IL34 IL36A IL36G IL3RA IL4 IL4R IL5 IL5RA IL6 IL6R IL7 IL7R IL9 INHBA INHBB IRAK4 KDR KITLG LAG3 LAMP3 LCN2 LGALS9 LIF LTBR MDK MERTK MET MICA MICB MIF MMP10 MMP12 MMP3 MMP8 MMP9 MPO MUC16 NCR1 NGF OSM PDCD1 PDGFA PTX3 S100A12 S100A9 SCG2 SELE SLURP1 SPP1 TAFA5 TGFB1 TGFB3 THPO TIMP1 TIMP2 TLR3 TNF TNFRSF11A TNFRSF13C TNFRSF14 TNFRSF17 TNFRSF18 TNFRSF1A TNFRSF1B TNFRSF4 TNFRSF8 TNFRSF9 TNFSF10 TNFSF11 TNFSF12 TNFSF13 TNFSF13B TNFSF15 TNFSF4 TNFSF8 TNFSF9 TREM1 TSLP VCAM1 VEGFA VEGFC VEGFD VSNL1 VSTM1 WNT16 WNT7A
Column: 41467_2023_42834_MOESM7_ESM.xlsx-limma_analysis-Unnamed_0
Caption: SARS-CoV-2-infected patients28. The 88 differential targets also included 11 (CCL16, CCL7, CXCL10, CCL8, IL1RN, CD27**4**)  Supplementary Dataset 4

Genes (19): C1QA CCL24 CCL8 CXCL10 GZMB IFNA2 IFNB1 IFNG IFNL1 IFNW1 IL10 IL1RN IL33 IL6 LIF MDK MICA TGFB3 VSTM1
Column: 41467_2023_42834_MOESM7_ESM.xlsx-limma_results_top20-Unnamed_0
Caption: SARS-CoV-2-infected patients28. The 88 differential targets also included 11 (CCL16, CCL7, CXCL10, CCL8, IL1RN, CD27**4**)  Supplementary Dataset 4

Genes (195): AGER AGRP ANGPT1 ANXA1 BDNF BMP10 BMP7 C1QA CCL1 CCL13 CCL14 CCL15 CCL16 CCL17 CCL19 CCL2 CCL20 CCL22 CCL23 CCL24 CCL25 CCL28 CCL3 CCL4 CCL5 CCL7 CCL8 CD200 CD200R1 CD274 CD276 CD40 CD70 CD83 CD93 CEACAM5 CHI3L1 CLCF1 CLEC4A CSF1 CSF2RB CSF3 CSF3R CST7 CTF1 CTLA4 CTSS CX3CL1 CXADR CXCL1 CXCL10 CXCL12 CXCL13 CXCL14 CXCL2 CXCL3 CXCL5 CXCL8 CXCL9 EGF EPO FAM3D FASLG FGF19 FGF2 FGF21 FGF23 FLT1 FLT3LG FTH1 GDF15 GDF2 GFAP GRN GZMB HGF IFNA2 IFNB1 IFNG IFNL1 IFNW1 IL10 IL10RB IL11 IL12B IL12RB1 IL13 IL13RA2 IL15RA IL16 IL17A IL17B IL17C IL17F IL17RB IL18 IL18BP IL18R1 IL19 IL1B IL1R2 IL1RN IL20 IL22 IL27 IL2RA IL2RB IL32 IL33 IL33R IL34 IL36A IL36G IL3RA IL4 IL4R IL5 IL5RA IL6 IL6R IL7 IL7R IL9 INHBA INHBB IRAK4 KDR KITLG LAG3 LAMP3 LCN2 LGALS9 LIF LTBR MDK MERTK MET MICA MICB MIF MMP10 MMP12 MMP3 MMP8 MMP9 MPO MUC16 NCR1 NGF OSM PDCD1 PDGFA PTX3 S100A12 S100A9 SCG2 SELE SLURP1 SPP1 TAFA5 TGFB1 TGFB3 THPO TIMP1 TIMP2 TLR3 TNF TNFRSF11A TNFRSF13C TNFRSF14 TNFRSF17 TNFRSF18 TNFRSF1A TNFRSF1B TNFRSF4 TNFRSF8 TNFRSF9 TNFSF10 TNFSF11 TNFSF12 TNFSF13B TNFSF15 TNFSF4 TNFSF8 TNFSF9 TREM1 TSLP VCAM1 VEGFA VEGFC VEGFD VSNL1 VSTM1 WNT16 WNT7A
Column: 41467_2023_42834_MOESM8_ESM.xlsx-200plex_v1_Ab_Info-Unnamed_0
Caption: mouse monoclonal antibodies, and the remaining were goat or rabbit polyclonal antibodies (Supplementary Data **5**)  Supplementary Dataset 5

Genes (74): AGRP CCL28 CCL3 CCL7 CCL8 CD274 CD70 CD83 CLEC4A CSF2RB CSF3 CSF3R CTF1 CX3CL1 CXADR CXCL14 CXCL8 FAM3D FASLG FGF2 FGF23 GFAP GZMB HGF IFNG IFNL1 IFNW1 IL10 IL11 IL12B IL12RB1 IL13 IL13RA2 IL17A IL17C IL17F IL17RB IL18R1 IL1B IL20 IL22 IL2RB IL32 IL33 IL34 IL36A IL36G IL4 IL5 IL6 IL7 IL9 IRAK4 LAMP3 LIF MUC16 NGF OSM PDCD1 S100A12 SCG2 TAFA5 TGFB1 TNF TNFRSF11A TNFRSF13C TNFRSF4 TNFRSF9 TNFSF10 TNFSF11 TNFSF9 TSLP VSNL1 VSTM1
Column: 41467_2023_42834_MOESM6_ESM.xlsx-LOD_and_LLOQ-Target
Caption: NULISAseq LOD/LLOQ data in Supplemental Data 1 with the data in the Olink Explore **3**  Supplementary Dataset 3

Genes (45): AGRP CCL28 CCL3 CCL7 CD70 CD83 CLEC4A CSF3 CXADR CXCL14 CXCL8 FASLG FGF2 GZMB HGF IFNG IL10 IL11 IL12B IL12RB1 IL13 IL17A IL17C IL17F IL17RB IL18R1 IL1B IL20 IL2RB IL32 IL33 IL4 IL5 IL6 IL7 IRAK4 LAMP3 OSM TGFB1 TNF TNFRSF11A TNFRSF13C TNFRSF4 TNFSF10 TNFSF11
Column: 41467_2023_42834_MOESM6_ESM.xlsx-Detectability-Target
Caption: NULISAseq LOD/LLOQ data in Supplemental Data 1 with the data in the Olink Explore **3**  Supplementary Dataset 3

Genes (92): AGER AGRP ANGPT1 C1QA CCL13 CCL17 CCL20 CCL22 CCL23 CCL24 CCL25 CCL28 CCL3 CCL4 CCL7 CD200 CD200R1 CD276 CD40 CD70 CD83 CLEC4A CSF1 CSF3 CST7 CXADR CXCL1 CXCL10 CXCL12 CXCL14 CXCL3 CXCL8 CXCL9 EGF EPO FASLG FGF19 FGF2 FLT3LG GZMB HGF IFNG IL10 IL10RB IL11 IL12B IL12RB1 IL13 IL15RA IL16 IL17A IL17C IL17F IL17RB IL18 IL18R1 IL1B IL1R2 IL1RN IL20 IL2RB IL32 IL33 IL3RA IL4 IL4R IL5 IL5RA IL6 IL7 IRAK4 LAMP3 LGALS9 LTBR MERTK MMP10 NCR1 OSM PTX3 TGFB1 TLR3 TNF TNFRSF11A TNFRSF13C TNFRSF14 TNFRSF4 TNFSF10 TNFSF11 TNFSF12 TNFSF13 VEGFA VEGFD
Column: 41467_2023_42834_MOESM5_ESM.xlsx-Supplementary_Data_B_DE_results-target
Caption: a Detectability and inter-platform correlation for **2**  Supplementary Dataset 2

Genes (111): AGRP BDNF C1QA CCL1 CCL14 CCL15 CCL17 CCL2 CCL23 CCL25 CCL28 CCL5 CCL7 CCL8 CD200 CD200R1 CD274 CD276 CD40 CD70 CD83 CD93 CHI3L1 CLCF1 CLEC4A CSF2RB CSF3R CST7 CTF1 CTLA4 CXADR CXCL10 CXCL13 CXCL14 CXCL9 EGF EPO FAM3D FASLG FGF19 FGF2 FGF21 FGF23 FLT1 FLT3LG GDF15 GFAP HGF IL10 IL10RB IL11 IL13 IL13RA2 IL17A IL17B IL17C IL17F IL17RB IL18 IL22 IL2RB IL34 IL4 IL5 IL6 IL6R IL7 IL9 IRAK4 KITLG LAG3 LAMP3 LIF MICA MICB MIF MMP10 MMP12 MMP3 MMP8 MMP9 MPO NCR1 PDGFA PTX3 S100A12 S100A9 SCG2 SELE SLURP1 TAFA5 TIMP1 TLR3 TNFRSF11A TNFRSF13C TNFRSF14 TNFRSF17 TNFRSF18 TNFRSF1A TNFRSF1B TNFRSF8 TNFSF10 TNFSF11 TNFSF12 TNFSF15 TNFSF8 TREM1 TSLP VEGFD VSNL1 VSTM1
Column: 41467_2023_42834_MOESM4_ESM.xlsx-Supplementary_Data_A_NULISAseq-Unnamed_1
Caption: many of which are present at very low levels in the blood3 (Supplementary Data **1**)  Supplementary Dataset 1

Genes (193): AGER AGRP ANGPT1 ANXA1 BDNF BMP10 BMP7 C1QA CCL1 CCL13 CCL14 CCL15 CCL16 CCL17 CCL19 CCL2 CCL20 CCL22 CCL23 CCL24 CCL25 CCL28 CCL3 CCL4 CCL5 CCL7 CCL8 CD200 CD200R1 CD274 CD276 CD40 CD70 CD83 CD93 CEACAM5 CHI3L1 CLCF1 CLEC4A CSF1 CSF2RB CSF3 CSF3R CST7 CTF1 CTLA4 CTSS CX3CL1 CXADR CXCL1 CXCL10 CXCL12 CXCL13 CXCL14 CXCL2 CXCL3 CXCL5 CXCL8 CXCL9 EGF EPO FAM3D FASLG FGF19 FGF2 FGF21 FGF23 FLT1 FLT3LG FTH1 GDF15 GDF2 GFAP GRN GZMB HGF IFNA2 IFNB1 IFNG IFNL1 IFNW1 IL10 IL10RB IL11 IL12B IL12RB1 IL13 IL13RA2 IL15RA IL16 IL17A IL17B IL17C IL17F IL17RB IL18 IL18BP IL18R1 IL19 IL1B IL1R2 IL1RN IL20 IL22 IL2RA IL2RB IL32 IL33 IL33R IL34 IL36A IL36G IL3RA IL4 IL4R IL5 IL5RA IL6 IL6R IL7 IL7R IL9 IRAK4 KDR KITLG LAG3 LAMP3 LCN2 LGALS9 LIF LTBR MDK MERTK MET MICA MICB MIF MMP10 MMP12 MMP3 MMP8 MMP9 MPO MUC16 NCR1 NGF OSM PDCD1 PDGFA PTX3 S100A12 S100A9 SCG2 SELE SLURP1 SPP1 TAFA5 TGFB1 TGFB3 THPO TIMP1 TIMP2 TLR3 TNF TNFRSF11A TNFRSF13C TNFRSF14 TNFRSF17 TNFRSF18 TNFRSF1A TNFRSF1B TNFRSF4 TNFRSF8 TNFRSF9 TNFSF10 TNFSF11 TNFSF12 TNFSF13 TNFSF13B TNFSF15 TNFSF4 TNFSF8 TNFSF9 TREM1 TSLP VCAM1 VEGFA VEGFC VEGFD VSNL1 VSTM1 WNT16 WNT7A
Column: 41467_2023_42834_MOESM4_ESM.xlsx-Supplementary_Data_A_NULISAseq-Unnamed_3
Caption: many of which are present at very low levels in the blood3 (Supplementary Data **1**)  Supplementary Dataset 1

Paper: PMC10636041
